Paper: PMC2912833
Gene lists read by software from the paper's tables and supplementary files (Rummagene). Names were converted to human gene symbols, whatever the organism studied; row order is not kept.

Column: 1471-2172-11-39-S1.DOC-0-Gene_symbol
Caption: Table 5 lists the Canonical Pathways showing significant differences between Il**1**  Additional file 1Pathways with genes differentially expressed in Il10-/- mice in response to the 1) SPF, 2) C, 3) EF, 4) CIF and 5) EF·CIF treatments when compared with similarly-inoculated C57 mice. Fold-change and P-values for genes in the top 10 most significant canonical pathways as identified by Ingenuity Pathways Analysis (using Fischer's exact test, as shown in Table 5 within the main text). For those comparisons where there was a significant difference between Il10-/- and C57 mice, the text is shown in italics  Click here for file
Genes (71): ABAT, ABCB1, ABCB9, ACAA1, ACAA2, ACACB, ACADM, ACADVL, ACOX1, ACSL3, ACSS1, ADH5, ALDH1A1, ALDH1L1, ALDH2, ALDH6A1, ALDOB, AOC3, APOE, CAT, CD14, CD74, CPT1A, CYP2E1, CYP2S1, CYP3A5, CYP4B1, DDC, DPYD, DPYSL3, ECH1, EHHADH, ENO1, ENO3, FABP2, FABP4, FMO5, GSTA4, GSTK1, GSTM5, HADH, HADHB, HK2, HKDC1, HLA-DMA, HLA-DQA1, HLA-DRB1, HMGCS2, HS6ST1, HSD17B4, IDO1, IL1B, LDHB, MAOB, MGST3, MLYCD, PGK2, PGM1, PPARA, PSMB8, PSMB9, SULT1A1, SULT1C2, TAP1, TAP2, TNF, TNFRSF1A, TNFRSF1B, UGT1A1, UPB1, WARS1

Column: 1471-2172-11-39-S1.DOC-0-Gene_symbol_1
Genes (64): ABAT, ABCB1, ABCB9, ACAA1, ACAA2, ACACB, ACADM, ACADVL, ACOX1, ACSL3, ACSS1, ADH5, ALDH1A1, ALDH1L1, ALDH2, ALDH6A1, AOC3, APOE, CAT, CD14, CD74, CPT1A, CYP2E1, CYP2S1, CYP3A5, CYP4B1, DDC, DPYD, DPYSL3, ECH1, EHHADH, FABP2, FABP4, FMO5, GSTA4, GSTK1, GSTM5, HADH, HADHB, HLA-DMA, HLA-DQA1, HLA-DRB1, HMGCS2, HS6ST1, HSD17B4, IDO1, IL1B, LDHB, MAOB, MGST3, MLYCD, PPARA, PSMB8, PSMB9, SULT1A1, SULT1C2, TAP1, TAP2, TNF, TNFRSF1A, TNFRSF1B, UGT1A1, UPB1, WARS1
